Paper: PMC4138111
Source: Rummagene, which extracts columns of genes from supplementary tables. Genes are given as human symbols even where the study used another organism, and not in the table's order.

Column: pone.0104548.s008.xlsx-Lung_expression_data-Official
Caption: genes were down-regulated (Figure 2). A complete list of gene names is given in **Table S1**  Full list of genes expressed in the lungs. This file contains the full list of significantly expressed genes obtained by microarray analysis of the lungs, which can be used for additional in-depth information for each gene. In total 558 genes were significantly altered compared to naïve mice. The expression pattern for each gene is given including the fold changes at each time point. In addition to the official gene symbol (obtained from the Nimblegen array), the full gene name, synonyms and gene ID are given. Synonyms are not given for all genes but only for genes that were included in detail in the manuscript. Gene ID is a linked to gene information on the NCBI website. Subsequently, there are three columns with gene information obtained in databases; (i) BioGPS, (ii) Gene Ontology – Biological Processes (GO-BP), (iii) KEGG pathways. Pull-down menus can be used to search for specific information in the full gene list. For BioGPS, information about cell and tissue specific gene expression is given for the following databases; B-cells (B), dendritic cells (DC), lung (Lu), lymph node (LN), mast cells (MC), macrophages (MF), neutrophils (N), spleen (Sp) and T-cells (T). For GO-BP the following biological processes were included; ‘acute inflammatory response’, ‘acute-phase response’, ‘antigen processing and presentation’, ‘cell activation’, ‘chemotaxis’, ‘defense response’, ‘immune response’, ‘inflammatory response’, ‘intracellular signaling cascade’, ‘phagocytosis’, ‘regulation of apoptosis’, ‘response to bacterium’ and ‘transcription’. For KEGG the following pathways were included; ‘Antigen processing and presentation’, ‘Apoptosis’, ‘B cell receptor signaling pathway’, ‘Cell adhesion molecules (CAMs)’, ‘Chemokine signaling pathway’, ‘Complement and coagulation cascades’, ‘Cytokine-cytokine receptor interaction’, ‘Endocytosis’, ‘Leukocyte transendothelial migration’, ‘MAPK signaling pathway’, ‘NOD-like receptor signaling pathway’ and ‘Toll-like receptor signaling pathway’.(XLSX)  Click here for additional data file
Genes (397): A2M ACAP1 ACOD1 ACSBG1 ACTR3B ADAM8 ADAMTS1 ADAMTS9 ADM AIF1 ALOX5AP ANGPTL7 ANKRD12 ANXA8 APOE ARAP3 AREG ASS1 ATP13A4 B2M B4GALNT1 B4GALNT4 B4GALT4 BANP BASP1 BCAR1 BCL11A BIN2 BLNK BMAL1 BPIFA1 C1QA C1QB C1QC C1S C3 C3AR1 C4A C4B CALCA CALD1 CALHM6 CALU CARD11 CCL19 CCL20 CCL5 CCL8 CCN2 CCN5 CCNA2 CCNF CCR6 CD177 CD2 CD22 CD274 CD300LF CD4 CD72 CD74 CD79A CDC20B CDHR1 CDHR4 CDK2 CDKN2C CDT1 CEMIP2 CFB CFP CHCHD1 CHI3L1 CHL1 CIITA CILP CKAP2 CLCA4 CLDN2 CLEC10A CMTM7 COL13A1 COL1A1 COQ10B CORO1A COX7A2 CP CPA3 CPE CSF2RB CTNNAL1 CTSK CTSW CX3CR1 CXCL1 CXCL10 CXCL11 CXCL12 CXCL13 CXCL17 CXCL2 CXCL5 CXCL9 CXCR3 CXCR5 CXCR6 CYBA CYBB CYP20A1 CYTH4 DAAM2 DBP DIO1 DLL1 DMBT1 DMTF1 DNASE1L3 DOCK6 DOK3 DPYSL5 DTX4 DUSP1 DUSP2 DYNC1LI1 ECE1 ELN EMP1 EOMES ETV1 F3 F7 FAM161A FCAMR FCER1G FCGR1A FCGR2B FCMR FERMT1 FFAR2 FGD2 FGR FLT3LG FPR2 FSCN1 GAA GADD45G GARIN1A GASK1B GATM GBP1 GBP2 GBP5 GP2 GPR65 GRB14 GRB2 GRIA3 GSTA1 GSTA2 GTSF1L GZMB H1-2 H4C16 HAMP HCLS1 HEY1 HHEX HSPA1A HSPA5 HSPH1 ID1 IFI30 IFITM1 IFNG IGK IGSF5 IKZF1 IL10RA IL16 IL17A IL17F IL18BP IL2RB IQGAP3 IRAK2 IRF5 IRF7 IRF8 ISYNA1 ITGB2 ITGB7 ITIH4 JAK3 JCHAIN KIF15 KLF10 KLF4 KLK1 KRTAP17-1 LAIR1 LAP3 LAPTM5 LCN2 LCP1 LEMD1 LEO1 LGALS3BP LILRB3 LMO7 LPL LPXN LRATD1 LRG1 LSP1 LST1 LTF LUZP1 LY6G5B LY86 MAB21L3 MAFB MAML2 MAP4K1 MARCKSL1 MAT2A MCEE MKKS MMP3 MPEG1 MS4A7 MST1 MTBP MYO1E MYO1F MYO1G NAV1 NCAPD2 NCF1 NCF4 NDUFA1 NDUFB3 NDUFS6 NEK2 NEURL3 NFAM1 NFIL3 NFKBID NKG7 NOXO1 NR4A1 NUF2 NUFIP2 ORM1 PABPC1 PARM1 PCDH18 PCDH7 PCDHB16 PDE4B PDGFRA PDK4 PFKFB3 PGAP2 PGLYRP1 PIF1 PIGM PIGR PIK3CD PIM1 PIMREG PIP4K2C PLA2G2D PLA2G7 PLAAT3 PLAC8 PLBD1 PLCG2 PLD4 PLK2 PLXDC2 POLD1 PPFIA4 PPP1R14D PRC1 PRKCB PRKCD PROM1 PSAP PSMB8 PSTPIP1 PTPN6 PTPN7 PTPRO PTX3 PUM1 PYCARD RAB28 RABEP2 RAC2 RACGAP1 RAD1 RASA4 RASAL3 RCHY1 REG3G REV1 RGS2 RGS4 RNF44 RPL39L RPS2 RPS25 RRM2 RSPH1 S100A14 SAA4 SBNO2 SCGB3A1 SELPLG SEMA4A SEMA4D SEPTIN6 SERPING1 SERTAD4 SF3B1 SFPQ SFTA2 SGK1 SGMS1 SH3BP2 SLAMF8 SLC13A2 SLC1A3 SLC25A51 SLC27A2 SLC28A3 SLC39A8 SLFN5 SLPI SLURP1 SMARCA1 SMPDL3B SNAI2 SNX20 SOX11 SPARC SPI1 SRSF11 SSX2IP STAT1 STBD1 STEAP4 STK10 SULF1 SULF2 SVIP SYK TAFA1 TAL1 TAP1 TEF TFDP2 TFF1 TFF2 THADA THBD THBS1 TIMM10 TIMM8B TIMP1 TMC5 TMEM171 TMEM45B TMSB10 TNFAIP2 TOP2A TOR1AIP2 TPX2 TREM2 TREX1 TSHB TSPAN1 TXNDC16 TYROBP UBD UBE2N UNC93B1 VAV1 VOPP1 WDFY4 WDHD1 WEE1 WFDC1 WRN XCL1 XDH ZBP1

Column: pone.0104548.s008.xlsx-Lung_expression_data-Synonym
Genes (27): BPIFA1 CALCA CCL19 CCL20 CCL5 CCL8 CCR6 CSF2RB CXCL10 CXCL11 CXCL13 CXCL17 CXCR3 CXCR6 FCAMR FCER2 FCGR1A GPR65 IL2RB ITGB2 LAIR1 LY86 PROM1 PTPN6 SELPLG SPI1 ZBP1

Column: pone.0104548.s009.xlsx-Spleen_expression_data-Official
Caption: were initially down-regulated and subsequently up-regulated (Figure 8B). All involved genes are listed in **Table S2**  Full list of genes expressed in the spleen. This file contains the full list of significantly expressed genes obtained by microarray analysis of the spleen, which can be used for additional in-depth information for each gene. In total 798 genes were significantly altered compared to naïve mice. The expression pattern for each gene is given including the fold changes at each time point. In addition to the official gene symbol (obtained from the Nimblegen array), the full gene name, synonyms and gene ID are given. Synonyms are not given for all genes but only for genes that were included in detail in the manuscript. Gene ID is a linked to gene information on the NCBI website. Subsequently, there are three columns with gene information obtained in databases; (i) BioGPS, (ii) Gene Ontology – Biological Processes (GO-BP), (iii) KEGG pathways. Pull-down menus can be used to search for specific information in the full gene list. For BioGPS, information about cell and tissue specific gene expression is given for the following databases; B-cells (B), dendritic cells (DC), lung (Lu), lymph node (LN), mast cells (MC), macrophages (MF), neutrophils (N), spleen (Sp) and T-cells (T). For GO-BP the following biological processes were included; ‘acute inflammatory response’, ‘antigen processing and presentation’, ‘cell activation’, ‘chemotaxis’, ‘chromatin assembly’, ‘defense response’, ‘hemopoiesis’, ‘immune response’, ‘inflammatory response’, ‘intracellular signaling cascade’, ‘regulation of apoptosis’, ‘response to bacterium’ and ‘transcription’. For KEGG the following pathways were included; ‘Antigen processing and presentation’, ‘Apoptosis’, ‘B cell receptor signaling pathway’, ‘Cell adhesion molecules (CAMs)’, ‘Chemokine signaling pathway’, ‘Complement and coagulation cascades’, ‘Cytokine-cytokine receptor interaction’, ‘Endocytosis’, ‘Leukocyte transendothelial migration’, ‘MAPK signaling pathway’, ‘NOD-like receptor signaling pathway’ and ‘Toll-like receptor signaling pathway’.(XLSX)  Click here for additional data file
Genes (617): AAMP ABCD1 ABCF1 ABCG2 ABLIM1 ACP1 ACTG1 ACTL6B ACTR5 ACYP2 ADAM17 ADAMDEC1 ADAMTS1 ADAT2 ADCY7 ADIPOR1 ADK AGBL3 AGTPBP1 AKAP8L AMPD2 ANGEL2 ANKRD11 ANXA1 APOE ARHGAP11A ARHGAP23 ARHGAP30 ARHGAP4 ARHGAP45 ARHGEF1 ARHGEF18 ARHGEF2 ARID5A ARL4A ARL4C ARPC1B ARPP19 ASB2 ASF1A ASH1L ASPA ASPSCR1 ATF7IP ATIC ATP11B ATP13A2 ATP5IF1 ATP8A1 ATRX ATXN2L ATXN7L3B AUH AXIN1 BACH2 BAG6 BANK1 BANP BCL11A BCL11B BCL2L1 BCL2L15 BEX4 BICD2 BIRC6 BMAL1 BMF BMPER BRD2 C1D C1QA C4A CALML4 CALR CAMKK2 CAMTA1 CANT1 CANX CAP1 CBFA2T3 CBR4 CCDC117 CCDC34 CCDC74A CCN1 CCNB1IP1 CCND2 CCNL1 CCT3 CD22 CD247 CD72 CD74 CDC42EP1 CDK13 CDKN1B CDKN2D CDKN3 CDV3 CDYL2 CENPF CENPK CENPL CENPP CENPQ CENPW CEP70 CEP97 CETN3 CHAC2 CHCHD2 CHD4 CHEK1 CHMP3 CHST15 CIITA CKS1B CKS2 CLDN5 CLEC4E CLSPN CMTM7 CNNM2 CNP COQ7 CORO1A COX6B2 COX7A2 CRISP3 CRK CRTC3 CRY2 CSDE1 CSF1R CSK CSNK1G2 CUX1 CX3CR1 CYTH4 DAPK3 DBNL DBP DCP1A DDX17 DDX5 DEPDC1 DEPDC1B DES DGKZ DHX30 DMXL2 DNA2 DNAJA1 DNAJB12 DOCK10 DOK2 DPP3 DPT DSCC1 DUSP2 DUT DYNLT2 ECT2 EDN1 EGLN2 EIF4A1 EIF4E2 EIF4G1 EMILIN2 ENY2 EOMES EPB41 ERBIN ETS1 ETV3 FAM151B FAM168A FAM168B FAM193B FAM43A FASN FBXL12 FBXO11 FBXO9 FCER1A FCGR2B FCSK FGD2 FHIP2A FLII FLNA FNBP1 FOXO1 FUNDC2 FUS FZR1 G3BP1 GABARAPL2 GCH1 GDA GDNF GGH GGPS1 GIGYF2 GIMAP4 GIMAP5 GINS1 GJC1 GLB1 GMIP GMNN GNA13 GNAS GNB2 GNPDA2 GOLGA7 GPATCH1 GPCPD1 GRAMD1A GRAMD2B GRAP GRN GSTM5 H2AC12 H2AC4 H2BC1 H2BC21 H2BC3 H2BC9 H4C9 HACD4 HADH HAGH HDAC7 HDAC9 HDGFL2 HEXA HEXIM1 HIP1R HLF HM13 HMGCS1 HMGN5 HNRNPA1 HNRNPA3 HNRNPL HOOK1 HORMAD1 HOXA7 HSP90AA1 HSP90AB1 HSP90B1 HSPA5 HSPA8 HSPH1 HVCN1 HYOU1 ID3 IER2 IER5 IGFBP4 IKBKB IKZF3 IL36G IMMP2L INCA1 INO80D IQGAP1 IRAG2 IRAK1 IRF5 ISG15 ITGB3BP JUN JUNB JUND KAT6A KBTBD12 KCNE3 KCTD9 KEAP1 KIF18A KIF1C KLF6 KLHL6 KMT2C LAPTM5 LBR LCORL LCP1 LETM2 LMNB1 LMNB2 LRP10 LRR1 LRRIQ3 LSM2 LSP1 LST1 LUC7L2 LYN LYPLA2 M6PR MAD2L1 MADD MAFB MAGOHB MAN2B1 MAN2C1 MAP3K3 MAP4K2 MAPK8IP3 MARCHF3 MARCHF5 MARK2 MBD3 MBNL2 MED12 MED21 METTL27 MICALL1 MIER3 MIF4GD MKNK2 MKRN1 MMP3 MMS22L MND1 MOB1A MOGS MOV10 MPP2 MPRIP MRPL35 MS4A7 MSI2 MTF1 MTFR2 MTRF1 MUS81 MVP MYBBP1A MYL11 MYLK3 MYO1G NAA38 NAF1 NAP1L1 NCAPG2 NCOA7 NDUFB3 NEIL3 NELFB NET1 NFATC1 NFIB NFKB1 NFKB2 NFKBID NFRKB NID1 NISCH NLRP12 NR1I3 NR2C2AP NR2E3 NRIP1 NT5C3A NUCB1 NUF2 ODF2L OIP5 OOSP2 ORC4 ORC6 P4HB PANK4 PARP10 PCBP1 PCDH12 PCNP PCNX3 PDE7A PFDN4 PGRMC2 PHC2 PHF1 PHF23 PI4K2B PI4KB PIAS1 PIGQ PIGT PIK3AP1 PIM1 PIM3 PIR PITPNM1 PLA2G12A PLA2G2D PLA2G4C PLAAT3 PLEKHG2 PLEKHO1 PLOD1 PLVAP PLXNB2 POLE POLE2 POMGNT1 POU2F2 PPIP5K2 PPM1L PPP1R15A PPP1R16B PPP1R42 PPP4C PRDM15 PRG2 PRG3 PRKCB PRKCD PRMT2 PROK2 PRPF39 PRPF8 PRRC2A PRRC2B PSMC3IP PSPC1 PSRC1 PTK2B PTPN6 PTPRCAP PTPRS PTTG1 PURB QKI QRICH1 RAB1B RAB3IL1 RASA3 RB1 RBBP6 RBM10 RBMXL1 REG3A RELB RGL2 RIN3 RIPOR2 RNF44 ROCK1 RPA3 RPGRIP1 RPL41 RPP30 RPRD2 RPS6KA1 RUNDC1 RXRB S100A11 S1PR1 S1PR3 SAMD9L SBF1 SBNO2 SCGB3A2 SCOC SCRG1 SCRIB SCYL1 SDCBP SEC61G SEL1L SEMA4D SGMS1 SGO1 SGO2 SH2B1 SH3BP5 SHCBP1 SHISA5 SIN3B SIPA1 SIRT7 SKA2 SKAP1 SKIL SLC25A21 SLC25A39 SLC28A2 SLC35A5 SLC38A10 SLC7A6OS SLC9A7 SMAD4 SMOX SNCA SNIP1 SNRPD1 SNX18 SNX20 SNX30 SNX31 SOAT1 SOCS5 SON SOX10 SPATA24 SPC25 SPECC1 SPOP SREBF1 SRRM2 SRRT ST3GAL1 ST3GAL2 STAT6 STEAP4 STIL STIM1 STK25 SUN1 SVIP SYCE2 SYCP2 SYT2 SYTL2 SYVN1 TADA3 TAP2 TATDN3 TBR1 TCF12 TCF25 TCF3 TDRKH TENM4 TENT5A TES TFDP2 TGFB1 THEMIS TIAL1 TIPIN TM9SF1 TMBIM6 TMCC1 TMEM128 TMEM60 TNF TNFAIP1 TNK1 TNK2 TNRC6C TOB1 TOM1L1 TPM4 TRA TRA2A TRAIP TRAK2 TREML2 TREX1 TRIM8 TSHZ1 TSPAN8 TSPO2 TTC14 TTC5 TTF2 TWF2 TXN TXNDC5 TXNIP TXNRD2 TYK2 UBA5 UBC UBD UBE2O UBE2R2 UBE2S UBE2V2 UBQLN1 UNC119B UROS USF1 USP15 USP34 USP48 USP5 VARS1 VAV1 VCAM1 VGLL4 VIM WDFY4 WDR81 XBP1 XPO7 YPEL4 YPEL5 ZC3H11A ZC3H12A ZFAND4 ZFAND5 ZFP62 ZKSCAN3 ZNF148 ZNF18 ZNF276 ZNF292 ZNF638 ZNG1A ZRANB1
